Paper: PMC7535053 (part 2 of 2)
Source: Rummagene, which extracts columns of genes from supplementary tables. Genes are given as human symbols even where the study used another organism, and not in the table's order.

Column: pntd.0008586.s007.xlsx-APhs_Network-Gene_ID; pntd.0008586.s007.xlsx-side_by_side-Gene_ID
Caption: **S6 Table**  APhs-IPhs Dynet Networks.Active and inactive protein datasets (APhs and IPhs) were subjected to protein-protein interaction Dynet Network analysis. The network parameter values are reported for each protein in APhs or IPhs respectively in the first 2 sheets, then compared side by side in the third sheet and the fourth sheet reports the parameter values of the overlying Dynet graph.(XLSX)  Click here for additional data file
Genes (295): ANPEP, DDOST, DNASE1L1, CCT6A, A2M, SLC25A6, VCP, ANGPTL6, STK24, LBP, STXBP2, TLN1, SERPINA4, NBEAL2, AMBP, CA1, COPA, PLEK, FERMT3, CAPZA1, LDHA, CAPZB, TGFB1, EPB41L3, GNA13, SERPING1, ZNF200, JUP, LUM, GPI, FCN2, CD9, SVEP1, ACTN1, VTN, GP1BB, PRKAR1A, PGK1, APOB, CD5L, CAB39, ITGAM, PRKACB, ANXA11, LYN, PLG, CP, MMRN1, INF2, TF, DNM1L, CASP14, CAT, ANXA3, SERPINC1, IDH2, PTPRC, CLU, ICAM2, CAND1, CCT4, BAIAP2, UBC, GAPDH, GC, FASN, PFKL, CANX, LDHB, F11R, ATP1B3, S100A9, GNAS, ATP5F1A, EPB41, RP2, TTR, CETP, MAPRE1, GPRC5C, APOA4, LGALS3BP, CAPZA2, HLA-DRA, F2, NT5E, ENO1, VDAC2, GNAZ, ACTBL2, STEAP3, HSP90B1, HSP90AB1, ETFA, AGT, KPNB1, ITGA2, GNB2, CD14, FLNA, GYPA, PECAM1, CAVIN2, LRRC59, YWHAZ, RASGRP2, CYFIP1, GP5, CAP1, CPN2, ITGB1, TUBB4B, SLC3A2, VWF, RASA3, LCP1, EZR, CCT8, ADD1, GANAB, PDCD6IP, CD82, CCT7, VIM, UBA1, PKM, PAICS, TWF2, SERPINB1, DPP4, SLC44A2, LRG1, CD226, CCT2, ALDOA, SERPINA7, FCN3, MYO1G, CD34, ACTB, ICAM1, FLOT2, ITGA6, ATP1A1, ENPEP, A1BG, ITIH1, SERPINF1, RRAS, HP, STX7, SERPINB6, EPS8, SRC, RPLP0, TBXAS1, SLC4A1, PLXNB2, GSN, TUBAL3, SPTB, CYB5R3, MAPRE2, ITGAV, SPN, DIAPH1, TFRC, ANO6, ACLY, IQGAP1, FBLN1, APOL1, TUBB1, CA2, SLC2A1, DSP, PNP, SLC25A5, SERPIND1, FN1, HLA-A, ILK, MSN, GDI2, CPN1, PIGR, TNC, MPP1, HNRNPA1L2, TUBA1A, ACTR1A, ITGA2B, MBL2, CLIC1, HPX, CD36, PTPRJ, CCT5, ITGAL, APOH, PRPS2, TMOD1, SPTA1, HLA-B, CNP, RPN1, ANXA6, C16orf54, TUBA4A, ANXA5, ADAM10, LIMS1, VDAC1, ANK1, STOML2, MFGE8, DMTN, APOA5, ITGB3, ARPC2, STXBP3, AP2B1, VNN1, MYH9, RSU1, BSG, GNAI3, ACTC1, PRKACA, HSPA8, HRG, HSPD1, TKT, EPB42, PHB2, ECE1, PHB1, HLA-DRB1, ACTR3, IGFALS, UQCRC2, SHBG, LRPPRC, PLS3, PZP, CAPN1, TPM4, NAPA, APOA1, ANXA4, SELENOP, IDH3A, MME, FLOT1, THBS1, FOLH1, TSPAN33, ATP5F1C, DNM2, MYCT1, PON1, TSPAN9, RDX, CORO1C, GNAQ, ITIH2, PGLYRP2, LY6G6F, MESP2, GPLD1, STOM, SERPINF2, XPNPEP2, STX11, TUBB, VCL, PARVB, GSTO1, ATP5F1B, EHD1, GNAI2, APOE, CLTC, ALAD, NIBAN2, PROS1, SLC1A5, PDIA6, HSPA1B, ANXA7, GP1BA, ACE, ITIH4, MGLL, MDH2

Column: pntd.0008586.s007.xlsx-IPhs_Network-Gene_ID; pntd.0008586.s007.xlsx-side_by_side-Gene_ID_1
Genes (199): FLOT1, AFM, CLTC, PTPRC, TFRC, SERPINF1, CD82, ANXA1, SLC7A1, SERPINA4, LBP, GNAI2, PECAM1, CAPZA1, MESP2, TUBA4A, SERPINA7, DPP4, GNA13, GNB2, SERPIND1, NOTCH4, MYH9, AGT, HSPA8, UBC, LGALS3BP, PTPRB, MMRN1, LDHB, FN1, TLN1, CORO1C, ADH1B, EZR, ITIH1, PRG4, CD14, SLC2A1, HPX, EEF1A1, CD5L, PLG, ITGB1, PDCD6IP, UBE2L3, BAIAP2, AHSG, GP1BB, ACTC1, RAB7A, GNAQ, A2M, SNAP23, COLEC11, ITGA2, MYL12A, HSPA1B, RDX, CD44, APOE, RSU1, PLTP, CP, VWF, CETP, RAB8A, HBD, ITIH2, HLA-A, RAC2, RIBC2, ITGA6, TCF20, MPP1, ATP1A1, EPS8, ITGA4, ZNF200, GNB1, CAP1, GCFC2, PTPRJ, PIGR, ACTR3, AMBP, LUM, CD36, FBLN1, SLC1A5, SPTA1, GPRC5C, APOA4, LCP1, DMD, LDHA, VTN, CLU, PKM, RAB14, IGFALS, GAPDH, GP5, CA2, SDCBP, RAB10, LYZ, FCN3, CA1, HLA-DRB1, CD34, ICAM1, LPA, HLA-DRA, ENO1, FLNA, BCAM, TAGLN2, DMTN, F2, SPTB, TMOD1, APOH, GYPA, CLRN3, HP, RAB27B, GP1BA, CFL1, APOA5, KNG1, CLIC1, GGTLC2, YWHAZ, EPB42, ITIH4, PRDX2, RHCE, CAT, COLEC10, ORM2, LIMS1, LTF, PRDX6, GNAS, KLKB1, ANXA5, ACTN1, MME, LRG1, PPIA, SLC4A1, APOA1, ANPEP, ACE, PF4, CPN2, ANGPTL6, TUBB1, ITIH3, GDI2, VCL, AQP1, ANK1, CDC42, SERPINC1, THBS1, SERPINA5, FTL, BEX5, ITGA2B, PLEK, PSMA2, PFN1, STX7, NT5E, EPB41, S100A9, ARF3, STOM, MFGE8, VCP, ILK, RRAS, B2M, ANXA2, RAP2B, SERPING1, ACTB, PARVB, PROS1, ATP6V0D1, TF, GSN, MSN, ITGB3, AZGP1, APOB, APOF

Column: pntd.0008586.s007.xlsx-Dynet_Graph-Gene_ID
Genes (355): RIBC2, ACTN1, SELENOP, TNC, SLC7A1, LPA, ITGB3, PARVB, AGT, SHBG, PRDX6, CD82, UQCRC2, IQGAP1, KNG1, ACTR1A, GP1BB, COPA, THBS1, AZGP1, PFN1, MYL12A, BEX5, GNAS, SERPINC1, MAPRE1, LRPPRC, DIAPH1, ATP5F1C, ITIH3, NBEAL2, DNM1L, MYCT1, ATP5F1A, ACTBL2, ENO1, ENPEP, KLKB1, CD34, CAB39, SPN, TUBA1A, GANAB, UBA1, STOM, ORM2, CAPZB, SERPINA5, ITGA6, CAP1, FBLN1, CORO1C, ADD1, GYPA, PRKACB, PAICS, ITGA2B, AMBP, NIBAN2, SDCBP, RAB14, PECAM1, CD36, ANXA7, GNA13, CANX, TGFB1, VDAC2, SLC44A2, TUBB, ALDOA, EPS8, TCF20, LYZ, ITGA4, APOF, RAB27B, GPI, RRAS, LY6G6F, PON1, CLU, DMD, MYH9, RAB7A, PRPS2, SLC4A1, CAPZA2, TTR, BSG, NAPA, CA2, CPN1, FTL, STK24, FLOT1, PTPRJ, MPP1, ATP1A1, SVEP1, HRG, SERPINB1, ACTR3, FCN2, ACTB, CFL1, SPTB, ITIH4, GNAI3, PTPRB, PLTP, CCT6A, HBD, CD9, GNAQ, CAPZA1, FOLH1, COLEC11, HLA-B, LYN, CYFIP1, YWHAZ, PLG, GP5, AHSG, ANXA1, APOE, PLXNB2, TUBB4B, TUBB1, AQP1, CASP14, PRKAR1A, RPN1, LDHA, COLEC10, VNN1, HSPA1B, B2M, APOA4, PLEK, UBC, ANXA6, PIGR, ACE, CPN2, TPM4, CLTC, SLC25A5, ANXA3, EPB42, ILK, DDOST, LRG1, FERMT3, MBL2, LTF, PHB1, NT5E, CA1, TSPAN9, GNAZ, VWF, GSN, LIMS1, EHD1, HNRNPA1L2, MDH2, ACTC1, PDIA6, ATP5F1B, VIM, F2, CD5L, XPNPEP2, VCL, ITGB1, ATP1B3, MME, MGLL, LDHB, CLIC1, MYO1G, C16orf54, CYB5R3, HLA-A, ECE1, BCAM, RAC2, HPX, ITGAM, CD14, APOL1, ANXA2, TUBAL3, PRDX2, GCFC2, ALAD, MFGE8, HLA-DRA, GSTO1, GPLD1, PRG4, KPNB1, ADH1B, TF, STXBP2, FN1, RHCE, MESP2, ICAM2, ITGA2, PTPRC, CETP, SLC1A5, APOA5, ITIH1, ANO6, DSP, S100A9, STOML2, PNP, TAGLN2, SLC3A2, CD226, PROS1, CCT7, CDC42, HP, SERPINF2, CD44, GAPDH, DNM2, STX7, ITGAL, MSN, GGTLC2, IDH3A, FLOT2, PFKL, MAPRE2, PF4, AP2B1, RASGRP2, IDH2, CCT4, GDI2, RPLP0, LUM, GNB2, JUP, DNASE1L1, A2M, GC, ANGPTL6, SLC25A6, ADAM10, EEF1A1, MMRN1, EZR, HSPA8, CP, CAND1, EPB41, ETFA, GPRC5C, PPIA, SERPINA7, PLS3, SLC2A1, CCT2, SERPIND1, BAIAP2, STX11, RSU1, CAT, PGLYRP2, ARF3, PDCD6IP, ANXA5, SERPINB6, HSP90AB1, PSMA2, ANXA4, UBE2L3, ITGAV, HSP90B1, RAB10, ZNF200, PZP, RAB8A, RAP2B, HLA-DRB1, DMTN, RP2, TUBA4A, APOH, ICAM1, GP1BA, GNAI2, FASN, TMOD1, TSPAN33, LCP1, TWF2, TFRC, PGK1, TKT, F11R, CAPN1, CCT5, PHB2, FCN3, INF2, STEAP3, CNP, TBXAS1, SRC, SERPINA4, APOA1, SERPING1, ANPEP, STXBP3, GNB1, VTN, LBP, RASA3, DPP4, LGALS3BP, ANK1, APOB, CAVIN2, EPB41L3, SERPINF1, ITIH2, SNAP23, SPTA1, ARPC2, TLN1, RDX, VDAC1, LRRC59, FLNA, HSPD1, ACLY, VCP, NOTCH4, CLRN3, PRKACA, PKM, ANXA11, CCT8, AFM, IGFALS, ATP6V0D1

Column: pntd.0008586.s005.xlsx-Final_cluster-Exo-Annotation-Entry
Caption: Fig 4A and **S4 Table**  Final cluster Exo annotations.The final protein sets from active/inactive CE and control samples were clustered together. The hierarchical dendrogram obtained was divided in 15 clusters on the basis of R coefficients. All protein clusters and their specific protein annotations are reported in the first sheet. In the following sheets tables and figures derived from the cluster information are reported.(XLSX)  Click here for additional data file
Genes (266): TFRC, FOLH1, ANXA7, BLMH, FERMT3, ARF3, ITIH3, SHBG, OIT3, ISCU, SPTA1, PLEK, ECE1, CD226, LBP, DMD, NLRP8, HRG, GSTP1, F11R, RAB14, ANXA4, VNN1, PRSS3, APOC4, FLOT1, OLA1, DIDO1, CD5L, CAP1, HHIP, CD44, KLKB1, GP5, GNAQ, EHD1, ACLY, MRS2, ANXA5, APMAP, NCOA3, PIP, IPO7, CALR, FLOT2, ACTN3, BCAM, RIBC2, CETP, APOA5, PIN4, HBD, GNAI3, ICAM2, ACTC1, RPN1, CNDP1, ANO6, UBC, CHMP6, ANXA11, RSU1, KCNN3, CD82, SERPINF2, BCAP29, GANAB, CD34, RAB8A, SRRM4, HELZ2, TBXAS1, CCT6A, THRB, OR6J1, LDHA, SLC26A3, ETFA, CASP8, PAX2, CNN1, IDH3A, PGK1, ANXA2, CCL4, RHCE, TPP2, LUM, KNG1, ICAM1, ANXA6, SAA1, PRPS2, CAB39, RAC2, MMRN1, TWF2, CDC42, MTMR1, DNM1L, MACF1, AHSG, TLN1, TCF20, HSPA5, KPNB1, PTPRJ, DNM2, SLC44A2, MUC13, LPA, CAND1, ILK, GCFC2, VDAC1, A1BG, VWF, SERPINF1, ADD1, EPB42, TGFB1, ACTN1, OR8U9, MASP2, PPIA, PIGR, AFF4, UBA1, GREM1, RASA3, DCD, DCTD, PDIA6, CD14, APOA1, PHB2, PSPC1, SVEP1, ITIH2, RGS4, CD9, CYP21A2, EEF2, GNA13, ITIH4, FAS, DDOST, AZGP1, APOE, MYH9, PCCA, EEF1A1, APOF, TRAP1, HNRNPK, DPP4, SRC, PROS1, GSTO1, PLTP, MFN2, RRAS, STOM, MYO1G, UBA7, NBAS, CD38, APOB, XPNPEP1, FLNA, LCN2, SLC25A6, MYCT1, ALDOA, HNRNPU, LRP1, ANXA3, PECAM1, INF2, GNAI2, TKT, ITIH1, CLIC1, AP2B1, LIMS1, MBL2, C4BPA, COPA, BCO2, RAB35, ANK1, GNAZ, APOH, MASP1, TPM4, STK24, TTYH3, PTPRB, RP2, VDAC2, PRDX2, RPS4X, CD36, STX7, BLVRB, FBLN1, AMBP, PDE1B, PTPRC, LDHB, ARPC2, APOL1, GCC2, RAB10, APOA4, PON1, PSD, STX11, ADH1B, TSC2, MFGE8, SPP2, COTL1, MYO1C, EPS8, APOD, ADCY1, GP1BA, CBX8, UQCRC2, GP1BB, LYN, FCN2, CAPZB, GGH, ERVMER34-1, TRPM3, PZP, DDX5, NCKAP1, TNFAIP6, RAB7A, PANK2, DSG1, CLRN3, TMOD1, PRG4, MGLL, ACTB, FCN3, SERPINA10, SELENOP, CPN2, PARVB, ANXA1, HSPA9, ORM1, PRDX6, QSOX1, NSF, RAP2B, ACE, PHB1, AQP1, FN1, ITLN1

Column: pntd.0008586.s005.xlsx-Final_cluster-Exo-Annotation-Unnamed_9
Genes (37): PTPRC, BCAM, CD38, CD44, CD14, ICAM2, CD226, CDH5, ITGB1, SPN, DPP4, ADAM10, ATP1B3, ICAM1, CD82, TFRC, GYPA, ACE, LRP1, ITGAV, SLC4A1, PECAM1, ITGA6, NT5E, MME, F11R, CD9, ANPEP, CD36, ITGA2B, ENPEP, BSG, CD34, ITGB3, PTPRJ, RHCE, GP5

Column: pntd.0008586.s005.xlsx-Final_cluster-Exo-Annotation-Gene
Genes (487): ANXA3, DCTD, RPN1, ITGAV, SLC44A2, CCT2, DCD, CAND1, C4BPA, PDE4DIP, ITIH3, CA1, PRKACA, LDHB, ICAM2, MFN2, SRRM4, CAPZA2, AHSG, QSOX1, APOA4, STXBP3, CPN1, ACTB, APOE, VCL, MACF1, UBA7, ITGA2, PRKACB, PHB1, MAPRE1, BEX5, ATP1B3, STX7, HPR, TNC, IPO7, RAP2B, FBLN1, SLC2A1, SPTA1, CYFIP1, LRP1, PARVB, ANPEP, UQCRC2, CP, APOB, SLC12A6, HSPD1, RBP4, GGH, TUBA4A, LTO1, APOH, MAP2, AP2B1, AFDN, MME, ITGB1, GNB1, GYPA, HLA-DRA, GNAI2, PARP14, DMTN, CCT5, ETFA, MTTP, CHMP6, CETP, SERPINB6, ACTR1A, ITGAM, ANXA11, PIGR, GSN, LRPPRC, GOLGA4, MYH9, LYN, SLC25A6, MPP1, GP1BB, F11R, ADD1, GNA13, PDIA6, VNN1, LTA4H, AQP1, CASP8, TSC2, ECE1, ARPC2, SERPINF1, LTF, B2M, CAPZA1, PZP, ATP5F1A, MYO1C, PSMA2, FLNA, LCN2, TTYH3, SERPING1, BCO2, NSF, RAB10, HSP90AA1, FLG2, ITIH4, JUP, CNN1, ACE, ENPEP, CCT8, PLEK, COLEC10, RAB14, FTL, CALML5, CDC42, HPX, CYB5R3, GNAI3, ANGPTL6, GK3, ANXA1, TCF20, ADAM10, GTF3C1, ACLY, STYXL1, CORO1A, CLTC, ATP5F1B, GAPDH, VCP, GP1BA, SNAP23, H1-2, LRRC59, TMOD1, EPS8, VDAC2, GSTO1, CNP, PKM, TUBB4B, RSU1, SERPINA7, LGALS3BP, BSG, EPB41, ITIH2, HSPA9, ANK1, KCNN3, LPA, PLG, ST13, RAB35, PIP, APOF, MBL2, PHB2, PAICS, ISCU, HSP90B1, PRSS1, SERPINC1, MASP2, CNDP1, SRC, CASP14, GSTP1, ORM1, AFF4, ANXA5, ITGA4, CAPN10, SLC25A5, AGT, CCT7, HNRNPK, H2AC12, FCN3, PRKAR1A, EEF1A1, DNASE1L1, KCNMA1, HP, HLA-DRB1, SLC7A1, CLU, CCT3, OLA1, CFL1, PGK1, CD14, ANXA2, SLC4A1, PRDX6, NCOA3, EPB41L3, SERPINF2, MYCT1, RPLP0, CAVIN2, CD34, GCFC2, ANXA4, CORO1C, PRDX2, ATP5F1C, CANX, BAIAP2, RGS4, A2M, PRSS3, CD9, CAB39, BLMH, YBX1, CD36, VDAC1, LDHA, TBXAS1, ARF3, ATP6V0D2, PPIA, TNFAIP6, RAB8A, ALDOA, PSMD12, SDCBP, DIAPH1, SPTB, SHBG, YWHAQ, MTMR1, EIF4A1, FN1, CLEC3B, CA5A, ANO6, CRTAC1, NT5E, TUBA1A, CCT6A, IQGAP1, HSPA5, APOA1, UBA1, RIBC2, ACTR3, FLOT2, OR8U9, C16orf54, STOML2, ERICH6B, NAPA, HLA-B, TWF2, MYL12A, CCDC172, RP2, FERMT3, STX11, RRAS, SERPINA6, GDI2, HLA-A, SERPINA5, HSPA1B, ITIH1, TRAP1, ITGA2B, PCCA, CD82, NOTCH4, CALR, VTN, APMAP, CAT, GCC2, YWHAB, PSD, TAGLN2, ILK, CD226, ACTC1, APCS, CA2, DNM1L, HSPA8, PLTP, PFN1, HNRNPU, VIM, KPNB1, GNAS, AFM, ITGA6, IDH2, NAGLU, KIF21B, NUCLEOLIN, TRPM3, CLIC1, CLEC11A, NBEAL2, DSP, CAMK2B, MAPRE2, MSN, HFE, GNB2, ACTN1, CCT4, SLC1A5, TKT, HRG, RHCE, BCAP29, TSPAN9, BCAM, LCP1, MMRN1, TF, HHIP, ORM2, DNM2, MASP1, STXBP2, COLEC11, PTPRC, RAB7A, PAX2, NBAS, ATIC, DMD, ITGB3, ANXA6, PTPRJ, DDX5, PSPC1, HSP90AB1, GP5, FCN2, CD5L, PRPS2, HNRNPA1L2, TSPAN33, COTL1, HELZ2, SERPINB1, MDH2, GNAQ, LYZ, TFRC, STEAP3, TPP2, APOL1, FOLH1, HBD, CPN2, PANK2, TUBAL3, APOA5, SAA1, TTR, PNP, RAB27B, RUVBL2, UBC, XPNPEP2, GC, ALAD, BLVRB, TPM4, A1BG, THBS1, ITLN1, RASA3, ATP1A1, CBX8, SLC3A2, KLKB1, PTPRB, IGFALS, ADCY1, VWF, EHD1, PON1, CAPN1, FASN, GPI, LIMS1, MALRD1, PROS1, ADH1B, INF2, EEF2, F2, SERPIND1, S100A9, MFGE8, TLN1, CAP1, COPA, DSG1, ANXA7, DDOST, TUBB, AMBP, RAC2, LUM, ACTN3, UBE2L3, STOM, SELENOP, KNG1, CD38, NLRP8, APOD, LRG1, PDE1B, CACNG2, GPRC5C, MGLL, NIBAN2, TUBB1, ITGAL, OR6J1, PLS3, SVEP1, PDCD6IP, TGFB1, LBP, SERPINA10, SPN, ATP6V0D1, RPSA, LY6G6F, EPB42, HNRNPA2B1, CD44, PGLYRP2, FLOT1, YWHAZ, ARHGAP11B, STK24, MUC13, ACTBL2, SLC25A3, RNF212B, GNAZ, IDH3A, PECAM1, APOC4, DPP4, YWHAE, GANAB, SERPINA4, OIT3, PLXNB2, RASGRP2, CDH5, CAPZB, ADPRS, ENO1, PRG4, DIDO1, GPLD1, MYO1G, RDX, SCN10A, SPP2, DDN, EZR, CLRN3, ICAM1, PF4

Column: pntd.0008586.s005.xlsx-S5_fig_and_Fig_10-1433Z
Genes (38): FN1, THRB, AMBP, APOB, ITIH4, PIGR, FLNA, PLEK, PTPRC, TLN1, SLC26A3, PROS1, ERVMER34-1, ACTC1, MYH9, SLC25A6, GP1BA, MMRN1, FCN3, RSU1, APOA4, CPN2, ACTB, GNAI2, SERPINF1, LUM, ITIH1, GP1BB, VWF, LBP, ITIH2, APOE, PARVB, UBC, MRS2, CD5L, CETP, APOA1

Column: pntd.0008586.s005.xlsx-S5_fig_and_Fig_10-YWHAZ
Genes (64): HPR, VTN, CD5L, GNAI2, IGFALS, PARVB, CETP, TLN1, PLEK, PTPRC, A2M, APOA4, GP1BB, UBC, SERPINF1, PLG, GSN, AGT, HLA-DRA, AMBP, PIGR, SERPINC1, GAPDH, MMRN1, FLNA, SERPIND1, GP1BA, LBP, LGALS3BP, SERPINA4, TUBB1, ANPEP, EZR, ACTC1, ITGA2B, ANGPTL6, F2, RSU1, VCP, ITIH2, ACTB, TF, CP, PROS1, TUBA4A, LRG1, FN1, APOB, HPX, HP, MYH9, LUM, VWF, ITIH4, SERPING1, SPTB, APOA1, CLU, ITIH1, CPN2, SERPINA7, APOE, THBS1, FCN3

Column: pntd.0008586.s005.xlsx-S5_fig_and_Fig_10-Unnamed_37
Genes (5): LYN, PDCD6IP, SRC, TFRC, HSPA8
